Source: Rummagene, which extracts columns of genes from supplementary tables. Genes are given as human symbols even where the study used another organism, and not in the table's order.

Genes (10): VKORC1, DPYD, CYP2C9, UGT1A1, CYP2D6, TPMT, CYP3A5, CYP2B6, SLCO1B1, CYP2C19
Column: jpm-14-00114.nxml-Table_4-Genes

Paper: PMC10817273
